Gene lists read by software from the paper's tables and supplementary files (Rummagene). Names were converted to human gene symbols, whatever the organism studied; row order is not kept.

Genes (1154): ZBBX YRDC MEP1B SLC5A6 BBS7 AKIRIN1 CR1L SH3GL2 SNAP91 PINLYP PRKG1 HELZ2 SNX4 ZNFX1 ST14 LIN7C CLSTN3 LRATD2 SUCLG2 DPYS VSTM2B ISG20L2 CACNA1I ZNF574 THRAP3 LRAT NFATC1 GRIK2 MINDY3 GRM2 GABRB3 ACSS3 ARHGAP6 NASP CHN1 RAPGEF4 UNC13B NUFIP1 SKAP2 PTBP2 CRHR1 ENTREP3 KMT2A PTCH1 TCEA3 MAG LTBR HOXA10 PLEC CDC27 NETO2 CD83 IFNLR1 RABAC1 SSC4D NGB MAP3K6 GRPEL1 FFAR1 CPQ JARID2 TTYH2 FAM171A1 PGBD4 SPEG ENTPD3 KCNA3 NCAM2 ZNF628 DOP1A PLXNB1 CCDC12 SDC2 ZNF804A ZHX2 PLXDC2 IL1RAP BCL10 AGO3 PACSIN3 ZNF526 PLEKHG4B MLF2 GPC5 PARP14 CABP5 STEAP4 SEMA6A CEACAM1 PLEKHO1 NEGR1 GABARAPL1 HINT3 KRT5 ITGA10 ARNT ZBED1 CD4 NBEAL2 GATA3 DDR1 SF3B3 NBAS KCNJ14 GLI3 RPS19 TYROBP GGT6 TTLL10 MBP UBE3D FOXJ2 NGFR SHISAL1 NRIP2 CACUL1 WDR18 NOP2 EHHADH SLC26A6 NBEAL1 CCKBR B4GALT2 RFNG MCTP1 KATNAL2 TAF12 SLC38A12 NIF3L1 ADAM12 EPHB1 IL4I1 PGAP3 NALF1 ALG2 KCNIP4 TP53INP1 RFX3 EPB41L1 TRHDE SCGN MDC1 ADAMTS16 MSMP NELL1 CCDC85A COPZ1 MAN2A1 XRCC1 ETHE1 IFITM1 HSPG2 RAB37 ATAD2 CCR4 MAPK10 LAMA2 NAT14 CLSTN2 RGS20 DBF4 MXRA5 STRIP2 CLDN12 EYS RAPGEF5 ATG16L2 EFCC1 EGR1 KHK CCNI2 DICER1 OLIG1 JPH3 LRRC3 ZBTB25 CEP72 KIF13A DCAF13 KLHL4 GALNT10 TRIM46 SEZ6 SLC52A3 KLHDC8B MMACHC ADGRB2 GEM DIPK1C PARP15 CYTH2 SLC6A12 EVX1 SCARA5 PCDH1 SLC2A13 FXYD1 GPR137B CERK CARD6 PROB1 ARHGDIG NAV3 TMEM167B SLAMF8 IFI6 CSF3R GPR171 PIK3R1 RHBDL2 CTNNAL1 EDN2 SNX10 GARNL3 KCNA4 RYR1 MBOAT1 SLC50A1 CBX4 SRI MNMIP1 TJP3 AHDC1 UNC13C SGCZ SULT1E1 RBFOX3 MMS22L LIMD1 ARID1B BCAN SIGLEC15 COMMD10 TAF6L HPN NCKAP5 GLRA3 CD200 NSUN2 ASH1L GTF3C2 GPR84 CIART NXPH1 TBC1D15 FZD6 HOXA7 ISOC2 OTOF RING1 SORL1 PLXNB2 DDX6 SLC35D2 CDH2 TEX2 TRIM69 COL1A2 CARD16 CREBBP TCF4 HPX EPHA5 VSTM2L NKD2 MBOAT7 SEPTIN9 ZNF101 VARS1 PLTP SLC9B2 MSH5 ANP32E MMP9 BTK LALBA STAT5B TMEM132E KLHL29 MYO1C GPR83 PRPF3 NMT2 PKN3 PTPRR CHST11 MEGF11 TTYH1 ATP5MC3 FAM8A1 GIMAP4 BMP15 NTF3 ZC3H7B KRTCAP2 KCNAB3 APLF SORCS2 ZBTB46 RSPO1 ZNF236 RASAL2 PTPRN2 FBXO48 OPRM1 APBB1IP GPR17 WDTC1 JTB MRPL32 RAP1GAP PACRG TMOD4 KRTCAP3 THBS1 SNTB1 CCDC88C MMEL1 TENT4A DUSP5 DDX27 TUBGCP6 CDC73 PNISR TRIM35 DDC TXK MGAT4D NBN PLEKHA8 EIF2B5 CEP43 SPNS2 SEMA7A ZNF710 GALNT1 AGTPBP1 AICDA FFAR2 CFAP418 CDK18 ARHGEF12 ADCY9 SLC9A1 NNT CD276 DERL1 CHST15 PKP4 CMKLR2 HHLA2 UTS2R HTR5A CMC1 CBLC CD40 POU3F1 FYN BCL3 DROSHA PHOSPHO2 ATP6V1B2 TPBGL NARS1 SLC13A4 RYK LRRC49 OSBPL3 SMPDL3B S1PR5 LMTK3 CNR2 NOD1 ABAT TMEM121 CACNA1G SYBU FASTKD4 LMAN2 MYOM2 PLEKHS1 CFAP126 LIN37 SALL3 EXTL1 VWC2L EPHB2 CNTNAP5 FLT1 PRRT1 CHCHD4 CLCN2 AOC2 ARID1A TOPORS CTBP1 USP45 C8orf34 RBM7 DCDC2 ATM KCNJ3 IFI44L COPS7A DHDDS RXRB TMCC1 THEMIS2 PHLDB3 RNF115 PDP1 ABLIM2 ZNF208 P3H3 CDH17 SCUBE1 UBE2E1 EIF2AK2 SLC39A11 CADM4 GJE1 PIGV CADM3 UNC5D PEX10 NRTN CD22 RNF38 GJB3 GRIK5 CDKAL1 C2CD4C PLAC8L1 GAPDHS PEX5L CLEC4G HECW2 NPY2R COL23A1 GRHL3 UNC79 SEMA5A MEF2D PTAFR EMID1 ADAMTS3 HSPA12A HSD3B7 LAG3 TLN2 RBMS3 CD68 STX17 PSMD14 LENG8 ADAMTSL4 EGFLAM TRMT11 COLEC10 FBXL4 NPY PGAM5 PDLIM5 RAB13 OSBPL1A GATA5 CGNL1 PHACTR4 AZI2 SP8 GPATCH3 LPAR1 RNPC3 TFEC ZC3H12A FCRLA SOST SBK3 ITGB4 ZBED8 TNFRSF14 LRP4 CX3CR1 BCAM MFAP5 DNTT TNFRSF11B ASIC2 TNFAIP2 NFKBID MANEAL SBK1 PVR SCN4A ADAMTS20 COX6B2 RAP1A DEPTOR RIMS1 ZNF707 LRRC53 FLAD1 ARFGEF1 CHRNA7 KCNH3 TMEM164 MALSU1 ZNF384 FEZ2 ATN1 SCAMP4 FXN LCOR TRPV6 PAX7 AMBP C14orf93 EBAG9 TMEM245 XPO6 TSC22D1 TNFSF10 CCNE2 ACKR5 ADARB2 PRSS1 BMP6 DYSF MAST2 CLMN SMYD3 SEC14L1 ENO2 TTC27 NRXN3 MDH2 COQ3 NRSN1 MYOM3 E2F3 CPLX1 CTNNB1 CMBL CASP2 EPB41 ZNF207 CERS3 ZBTB1 PKHD1L1 EPN1 FGFR2 PPP1R8 AJAP1 PTH2R NSMCE2 ZMIZ1 PORCN TTN TCAP PROX1 SLIT3 CNIH3 B4GALNT1 TMC4 RALYL PON1 ABCC1 TMEM198 MYH6 BCL9 SLC2A4RG DMTF1 MAN1C1 LIN28A RAB3B ST6GAL2 SGSM3 CYP46A1 PTPRB LOXL1 CDC20 CYP2W1 VAV3 HAPLN2 MYCBP AGRN CTRL INPP5B PGA5 DDAH1 KIF5A NLGN1 DCC GNL2 KCNA1 NEK11 COL14A1 GALNT8 CPLX4 CTPS1 SMPD3 DPYSL3 GABRB2 TLE5 CXCR3 RRAGC SIPA1L2 MED18 CAMK2A H2AX ENOX2 TSPAN9 TPH2 CENPE GLRA1 AMPH OSCP1 POU2F2 HSPA5 PLEKHG6 PTPRT CASR FGF3 FOXO6 PITPNC1 ACTC1 TLE3 ZNF516 RPA2 MRPL17 BBX CHAMP1 UBE2S DZIP1 FUBP3 AKAP6 FSTL4 TAMALIN ZHX1 MYH13 OTOA CLASRP PSEN2 SLIT1 THOC6 CDH16 FAM171A2 KCND2 CD207 MRPS21 GNAZ PDZRN4 RIMS2 PARD3B MRPL51 TSHZ1 FLCN SLC6A3 UQCR10 ENDOD1 CADPS SLC49A4 U2AF2 PTP4A3 DSCC1 CBX1 EPHA6 PARD3 LARS2 FAT4 LPP NOVA2 ADAR SLC6A8 FBXO32 SLC17A4 CSF1R NUB1 M6PR KRT18 APOC2 PTK2 DEPDC1B DMRT1 TWIST1 IGFLR1 RMDN2 TENM3 MTSS1 ULK4 KLHL32 PRODH ITGAM OGA PPP1R7 AGAP1 ZNF395 EPB41L4B TMEM107 PTPN3 DYNC2H1 LRP8 MMP15 MTBP ZFP41 BRD9 AMY2A ECHDC1 HSD11B2 PCSK7 TFPT CACNA2D3 AIF1 SEMA6C SLC10A1 ARHGEF5 PHETA1 CROT REV3L FIGN STK38 CSNK2A1 HERPUD2 METTL25B DUSP8 TRIO C1QTNF5 GALNT9 NR0B2 AXIN2 LTBP1 FAM110D NDUFA9 PRTFDC1 TPPP MAL2 TUSC3 UBA5 SUCO HCST LENG1 APLP1 TOX NCOA1 ERP44 COLQ HLA-DRA OSGIN2 INVS CYP4A11 EME1 PBX3 PCDH9 RSPO3 NUDT13 EMC2 STT3B TTK UCP3 SASH3 AVP CXCL14 ATP8B2 ZFAND3 DHRS12 PTRH1 RBM8A ZSWIM5 NEO1 ASTN1 ATP5PF ASXL1 SPHK2 TMEM200B RNF31 SLC8A2 RALGAPA2 POLA1 TXN SLC24A2 MRPS15 ATXN7 ENY2 ZNF687 CHD3 TAOK2 RSPO2 XKR8 SETDB1 VDR TAPBPL KIRREL1 ANKFN1 PNRC2 ZBTB32 PPP2R5E FASN IL22RA2 ZMAT5 CPS1 LPIN2 DUS1L CLPB TRAK1 SEC61B GZMK DNAH5 GJB5 FXYD6 STYX SHE PIP5K1A HACL1 TMEM65 HHIPL1 RAPGEF6 VSIG8 GRIK3 PDE4DIP COBL ASCC3 KCNQ1 TENT5A NRG1 AVL9 SACK1A MEP1A TNRC6A RAB43 VTA1 RNF144B KNG1 HTR4 UGT8 KCNN4 KDM8 LUZP2 CMKLR1 IL6R TMEM33 GLIPR2 CCND1 CDH18 AMPD1 ZBED6 RAD54B TBCK TTI1 DNAH11 ASTL TGFBR3 UNC45B MATN4 BNC2 PPARG KCNAB2 FAAH S100A9 RGS12 LRFN3 MRS2 GPR20 PCDH18 PLXNA1 TSPAN4 BIRC6 AMIGO3 C8orf76 PREX1 ANGPT4 TMEM145 DPP10 MPRIP LSAMP AADAT ATRN TMEM158 CAPN14 FZD7 ABHD16A STX12 USF2 INO80E MACROD2 DLK1 BCKDHB AMMECR1 GAPDH PIP4P2 SLC41A2 APOA4 ACAD11 SCMH1 DCSTAMP STYK1 IL1RAPL1 HARBI1 PLEKHA5 CFAP119 MRPS9 TRIP13 QKI DRC9 CYRIA RASIP1 RNF146 POSTN FAM228A CABP7 PPIL1 SPIRE1 SMIM11 COL12A1 CD79A TEX264 NFE2 ALX1 WDR73 CAMK2B NEK1 NGF DNALI1 SNRNP48 PKLR AURKA MTFR2 ZFAT GZMA NDEL1 FNDC4 NR5A2 WDSUB1 SSBP3 SPATC1 EEF1A2 APCS COL4A6 PIP5K1B NFIC RPL10 ARFIP1 PRF1 ENKUR TEX10 MRPL13 SRA1 PAPPA2 DENND1B MYH14 PRSS35 ZDHHC18 GSTK1 TENM1 VAMP1 ACYP2 USP25 TPI1 CAMTA1 TNFRSF25 ZNF502 MACC1 GBA1 LRMDA ZNF862 CD86 DAP3 BBS9 ATP13A2 NDRG1 PLEKHF2 KIFC2 PAK1 SLC25A40 PI4KB INO80 SSC5D ZFPM2 B3GALT1 IGLON5 ADAMTS2 XRCC3 PAXBP1 NAGPA CHRNA3 PHLDB1 H2AC20 CD2 TMEM8B TRIM25 FCGBP RBBP8NL NUAK1 FDPS NPHS1 GRIK4 AKT2 ARL6IP4 SLC4A11 FAM20C CSNK2B ARHGEF10 NET1 KCNMB4 UBXN11 PLXNA2 FBRSL1 ZNF606 OLFM1 RAPGEF2 PPP1R16B HSPB6 AFF2 TOMM40 PTPN6 PRDM13 GCNT7 KIF5C CLEC4E CLPTM1L TBC1D21 GRAMD1B ADAM22 RAMP1 LTBP2 TYSND1 ENDOU CUZD1 WASF3 EXT1 TRMT10B SNX27 NSF FAM91A1 POLR3C ABCA3 SYN3 GCK SAMD9 PXDN PSENEN GNA14 SAMHD1 LRFN1 PIM2 MAP3K5 MTSS2 ENAH KCNN3 NHSL2 CSMD3 KBTBD11 PGBD2 GRM7 ZNF704 PARM1 FPR1 SLC45A1 NRG2 GRID2 ABCB4 THEM4 COQ7 CEP170B PTGFRN BRINP2 CYP21A2 SLC45A4 PLEKHG3 NR4A1 LY6D NCOA7 SRL HELLS FBXL6 GPR180 SEMA5B ADORA1 FRRS1L MAP4 C1QTNF4 AANAT RAB1A LENG9 ING4 OSBPL10 FETUB DISC1 CADM1 GJA3 PRKCB TNFRSF1A TARS2 LPCAT1 NDUFA3 ACSS2 PDE3A ADGRB3 MRPS2 ZNF177 TXLNA RALGAPB COL13A1 PVALB IBTK PRXL2B PEX5 NDUFAF6 SLITRK3 NR4A3 APBB3 PTPRU ATG12 CASKIN1 DHX16 NECAP1 CDK14 UNC5C COL25A1 PLEKHA4 CTDSP1 ANO4 SELE SNIP1 ADRA2B MRPL18 AAMDC STK39 ALDH1L1 TIMD4 SPSB2 SYNPO2 NTNG2 GMEB1 HAS2 RBP5 RASGRF2 TMEM74 NPNT FAM135B ITGA8 ERCC1 C1R TUB HAMP HEY1 OXR1 RHBG PLXNA4 CA14 TMEM244 KRT8 BRPF3 IRGC NCAPD2
Column: pnas.1810140115.sd01.xlsx-Gene_Set-Unnamed_0

Genes (267): LTBP2 BMP6 RAP1A ARHGEF10 BCL10 CCDC88C TYROBP VDR COQ7 SPEG CYP21A2 PEX10 PON1 NPHS1 SCN4A ARID1A PLEC AMMECR1 HELLS CTPS1 EYS SNIP1 ABAT UCP3 EPB41 BMP15 ABCA3 LRP8 CD207 ATP6V1B2 MAPK10 CDC73 PTPN3 BBS7 TTN PKLR IL6R PTCH1 EPB41L1 WDR73 ADAMTS2 CSF1R ATN1 DNAH11 NNT ATP13A2 GBA1 ZNF687 GCK PACRG GLI3 CD200 ARID1B BTK RNF31 KCNQ1 FAM20C CLCN2 ADRA2B SOST RIMS1 CMC1 LRMDA KCNN4 AXIN2 DISC1 SLC52A3 CREBBP POSTN C1R ERCC1 NECAP1 NRTN RBM8A CD79A GRID2 TCF4 MAP3K6 PRKG1 PSENEN GRHL3 B4GALNT1 PRF1 TNFRSF1A JPH3 COL4A6 DYNC2H1 TPI1 RNPC3 NR4A3 ASXL1 ADAMTSL4 MXRA5 CLPB SAMD9 OTOA RPL10 KMT2A GATA3 TSHZ1 VAMP1 DDC PXDN NDUFAF6 INVS RPS19 SNX10 ITGA8 FLCN ENTPD3 NSMCE2 PRSS1 NDRG1 COL25A1 PIK3R1 AICDA SLC6A8 NAGPA EIF2B5 BBS9 THOC6 DYSF FPR1 ACTC1 ATM CHAMP1 SLC6A3 KIF5C DCC GRIK4 DHDDS AHDC1 GJA3 TUBGCP6 FGFR2 CCND1 NR0B2 EHHADH NGF CD4 MYH6 AVP PEX5 IL1RAPL1 CERS3 KRT5 MINDY3 STAT5B KCNA1 APOC2 LRAT SRA1 MAG HAMP TCAP NRG1 ITGB4 AMIGO3 PDE3A BCKDHB SEMA5A SLC4A11 PSEN2 DLK1 TWIST1 TENM3 COL12A1 NET1 CTNNB1 XRCC3 RYR1 FXN UNC45B OPRM1 CASR SAMHD1 ATXN7 EEF1A2 CPS1 SLC9A1 PORCN DUSP8 KNG1 NBN MMP9 ST14 RSPO1 TPH2 CFAP418 EXT1 POLA1 COL14A1 PDP1 PAX7 AMPD1 PPARG GATA5 ADAR OTOF CACNA1G NSUN2 TOPORS STT3B ASH1L TARS2 LRP4 HSPG2 ZFPM2 PGAP3 LARS2 CHN1 PRODH FDPS FGF3 DCDC2 FBXL4 GLRA1 MFAP5 ADAM12 HSD11B2 KIF5A MMEL1 SEPTIN9 DMRT1 TNFRSF11B KLHDC8B NBEAL2 MMACHC ABCB4 DPYS GABRB3 AGRN CD40 FAT4 GJB3 TUSC3 CENPE MYH14 TGFBR3 NBAS DICER1 CSF3R AKT2 FZD6 ALG2 HSD3B7 CHRNA7 LPP DNAH5 ALX1 DDR1 CAMTA1 KHK ETHE1 LPIN2 LAMA2 COL1A2 MYO1C KCNAB2 QKI AFF2 HLA-DRA PIGV COLQ FAAH REV3L PRPF3
Column: pnas.1810140115.sd01.xlsx-Diseases-Unnamed_8

Paper: PMC6255178
